Paper: PMC10064007
Source: Rummagene, which extracts columns of genes from supplementary tables. Genes are given as human symbols even where the study used another organism, and not in the table's order.

Column: DataSheet_2.docx-2-Gene_Symbol
Caption: mutations, but the RCC tissue harbored somatic mutations in ERBB2, VHL, and PTEN ( **Supplementary Table 1**)  Click here for additional data file
Genes (5): DNMT3A, TP53, APC, ALK, ATM
